Paper: PMC9060112
Source: Rummagene, which extracts columns of genes from supplementary tables. Genes are given as human symbols even where the study used another organism, and not in the table's order.

Column: SKI2-1-e18.nxml--Gene
Caption: a history of psoriasis vulgaris (GPP without PsV). Two SNPs in TCF7L2, that is, rs**4**  Comparison of the 15 SNPs in GPP patients without PsV and those with PsV, with healthy controlsCaseRBMS1AT1RLNPEPHLATCF7L2SH2B3ATXN2BRAPLCATACEFUT2UBE2L3
Genes (11): FUT2, ACE, LNPEP, TCF7L2, UBE2L3, BRAP, RBMS1, ATXN2, LCAT, SH2B3, AGTR1
